Gene lists read by software from the paper's tables and supplementary files (Rummagene). Names were converted to human gene symbols, whatever the organism studied; row order is not kept.

Genes (53): ACLY, ACO1, ALDOA, ALDOB, ALDOC, BPGM, DLAT, DLD, ENO1, ENO2, FBP1, FH, G6PC3, G6PD, GALM, GBE1, GPI, GSK3B, H6PD, HK2, IDH1, IDH2, IDH3A, IDH3B, MDH1, MDH1B, MDH2, PC, PCK2, PDHA1, PDHB, PDK2, PDK3, PDK4, PDPR, PGK1, PGLS, PGM2, PGM3, PHKG1, PRPS1, PYGL, RPE, SDHA, SDHB, SDHD, SUCLA2, SUCLG1, SUCLG2, TALDO1, TKT, TPI1, UGP2
Column: 41598_2017_852_MOESM3_ESM.xls-50_Glucose_Metabolism-Symbol
Caption: air (Fig. 5). The data for the 131 genesets is provided in Supplementary Table **S10**  Supplementary Tables S10

Genes (45): AGA, B3GNT3, B3GNT8, B4GALT1, B4GALT2, B4GALT3, C1GALT1, C1GALT1C1, EDEM1, EDEM3, FUCA1, FUCA2, GALNT1, GALNT10, GALNT12, GALNT13, GALNT2, GALNT3, GALNT7, GCNT1, GCNT3, GCNT4, GNPTAB, GNPTG, HEXB, MAN1A1, MAN1B1, MAN1C1, MAN2A1, MAN2A2, MAN2B1, MANBA, MGAT2, MGAT3, MGAT4A, MGAT5, NEU1, NEU4, OGT, POFUT2, POMGNT1, POMT1, POMT2, ST3GAL1, ST6GALNAC1
Column: 41598_2017_852_MOESM3_ESM.xls-51_Glycosylation-Symbol
Caption: air (Fig. 5). The data for the 131 genesets is provided in Supplementary Table **S10**  Supplementary Tables S10

Genes (32): ADA2, BDNF, BMP2, BMP4, CRIPTO, FGF13, FGF14, FGF17, FGF2, FGF9, GDF11, GDNF, GPI, HBEGF, IL1A, IL1B, INHBB, JAG1, JAG2, LIF, MDK, NRG1, NTF3, OSGIN1, PGF, PTN, SLCO1A2, SPP1, TNNT1, VEGFA, VEGFC, VEGFD
Column: 41598_2017_852_MOESM3_ESM.xls-52_Growth_Factor-Symbol
Caption: air (Fig. 5). The data for the 131 genesets is provided in Supplementary Table **S10**  Supplementary Tables S10

Genes (50): ATF6, BAG2, BAG4, CCS, CCT2, CCT3, CCT4, CCT5, CCT6A, CCT7, CRYAB, DNAJA1, DNAJA2, DNAJA3, DNAJA4, DNAJB1, DNAJB11, DNAJB13, DNAJB14, DNAJB2, DNAJB6, DNAJB9, DNAJC10, DNAJC13, DNAJC15, DNAJC16, DNAJC18, DNAJC19, DNAJC3, DNAJC7, DNAJC8, DNAJC9, HSF2, HSP90AA1, HSP90AB1, HSP90B1, HSPA14, HSPA2, HSPA4, HSPA5, HSPA8, HSPA9, HSPB8, HSPD1, HSPE1, PFDN1, PFDN2, SERPINH1, TCP1, TOR1A
Column: 41598_2017_852_MOESM3_ESM.xls-53_Heat_Shock_Proteins-Symbol
Caption: air (Fig. 5). The data for the 131 genesets is provided in Supplementary Table **S10**  Supplementary Tables S10

Genes (37): BMP2, BMP4, BMP8A, CDON, CRIM1, CSNK1A1, CSNK1D, CSNK1E, CSNK1G2, CTNNB1, ERBB4, FBXW11, FGF9, FGFR3, FKBP8, GAS1, GLI2, GLI3, GSK3B, HHAT, IFT52, LRP2, MAPK1, MTSS1, OTX2, PRKACB, PTCH1, PTCH2, SFRP1, SMO, STK36, WNT10A, WNT16, WNT3A, WNT4, WNT5B, WNT6
Column: 41598_2017_852_MOESM3_ESM.xls-54_Hedgehog_Signaling_Pathway-Symbol
Caption: air (Fig. 5). The data for the 131 genesets is provided in Supplementary Table **S10**  Supplementary Tables S10

Genes (38): ANGPT1, ASH2L, CD14, CD164, CD3D, CD3G, CD4, CD44, CEBPG, DLL1, ETS1, FZD1, HDAC4, HDAC5, HDAC9, IL1A, IL6ST, JAG1, JAG2, KDR, KIT, KITLG, LEF1, LMO2, MAL, MMP9, NOTCH1, NOTCH2, RUNX1, SFXN1, SPP1, STAT1, STAT3, STIM2, TLR3, TLR4, VAV1, WNT3A
Column: 41598_2017_852_MOESM3_ESM.xls-55_Hematopoietic_Stem_Cells_and-Symbol
Caption: air (Fig. 5). The data for the 131 genesets is provided in Supplementary Table **S10**  Supplementary Tables S10

Genes (6): ABCB11, ABCC3, ATP8B1, CDKN1A, MAOB, PYGL
Column: 41598_2017_852_MOESM3_ESM.xls-56_Hepatotoxicity-Symbol
Caption: air (Fig. 5). The data for the 131 genesets is provided in Supplementary Table **S10**  Supplementary Tables S10

Genes (40): APEX1, APOBEC3F, APOBEC3G, BANF1, BAX, BCL11B, BCL2, CASP3, CASP8, CBX5, CCL5, CCNT1, CD4, CD44, CD74, CDK7, CDK9, CDKN1A, COPS6, CREBBP, CX3CL1, EP300, HCK, HMGA1, HTATSF1, IL16, IL1B, NFATC1, NFKBIA, PPIA, PRDX1, PTK2B, RBL2, SLPI, STAT1, STAT3, TNFSF10, TRIM5, TSG101, XPO1
Column: 41598_2017_852_MOESM3_ESM.xls-57_HIV_Infection_and_Host_Respo-Symbol
Caption: air (Fig. 5). The data for the 131 genesets is provided in Supplementary Table **S10**  Supplementary Tables S10

Genes (12): CUX1, DLX6, DMBX1, HOPX, ISL1, MEIS1, NKX3-1, OTX1, OTX2, PDHX, PROX1, SIX4
Column: 41598_2017_852_MOESM3_ESM.xls-58_Homeobox__HOX__Genes-Symbol
Caption: air (Fig. 5). The data for the 131 genesets is provided in Supplementary Table **S10**  Supplementary Tables S10

Genes (51): AKT1, APOE, AQP1, ARFIP2, BAX, BBOX1, BDNF, C3, CASP3, CASP8, CD44, CLTC, CREB1, CREBBP, DLG4, EEF1A2, EGFR, GJA1, GJB6, GPX1, GRB2, GRM5, HAP1, HDAC2, HIP1, HOMER1, HTT, IFT57, ITPR1, KCNAB2, KCNC3, NCOR1, NGEF, PGK1, PPARGC1A, PPP3CA, PRKCB, PRPF40A, PTPN11, REST, RGS4, RILP, SGK1, SIN3A, SLC14A1, SOD1, SYMPK, TBP, TGM2, TUBB, ZBTB16
Column: 41598_2017_852_MOESM3_ESM.xls-59_Huntingtons_Disease-Symbol
Caption: air (Fig. 5). The data for the 131 genesets is provided in Supplementary Table **S10**  Supplementary Tables S10

Genes (39): ACE, ACE2, ACTA2, ADM, ADRA1B, ADRB1, ALOX5, AVPR1A, BMPR2, CAV1, CLIC1, CLIC5, CNGA1, CNGA4, CNGB1, ECE1, EDN1, EPHX2, GCH1, GCHFR, GUCY1B1, HIF1A, ITPR1, KCNMA1, MYLK, NOSIP, NOSTRIN, P2RX4, PDE5A, PLCG1, PRKG2, PTGS1, PTGS2, REN, SCNN1A, SCNN1B, SCNN1G, SLC7A1, SPHK1
Column: 41598_2017_852_MOESM3_ESM.xls-60_Hypertension-Symbol
Caption: air (Fig. 5). The data for the 131 genesets is provided in Supplementary Table **S10**  Supplementary Tables S10

Genes (48): ADM, AGTPBP1, BAX, BIRC5, CASP1, CAT, CDC42, CREBBP, CSTB, CYGB, DCTN2, ECE1, EEF1A1, ENO1, EP300, GNA11, GPI, GPX1, HIF1A, HIF3A, HK2, HMOX1, HYOU1, IL1A, IL6ST, IQGAP1, KHSRP, KIT, MAN2B1, NOTCH1, NUDT2, PPARA, PPP2CB, PRKAA1, PRPF40A, PSMB3, RARA, RPL28, RPL32, RPS2, RPS7, SAE1, SLC2A1, SPTBN1, TST, UCP2, VEGFA, ZNRD2
Column: 41598_2017_852_MOESM3_ESM.xls-61_Hypoxia_Signaling_Pathway-Symbol
Caption: air (Fig. 5). The data for the 131 genesets is provided in Supplementary Table **S10**  Supplementary Tables S10

Genes (38): BCL2, BCL2L1, BIRC3, CASP1, CASP4, CASP8, CCL5, CFLAR, CHUK, CTSB, FADD, HSP90AA1, HSP90AB1, HSP90B1, IKBKB, IKBKG, IL1B, IL33, IRAK1, MAPK1, MAPK12, MAPK3, MAPK8, MYD88, NFKB1, NFKBIA, NFKBIB, NLRC5, NLRP1, NOD2, P2RX7, PANX1, POP1, PTGS2, TNFSF4, TRAF6, TXNIP, XIAP
Column: 41598_2017_852_MOESM3_ESM.xls-62_Inflammasomes-Symbol
Caption: air (Fig. 5). The data for the 131 genesets is provided in Supplementary Table **S10**  Supplementary Tables S10

Genes (22): BCL6, C3, C5, CCL15, CCL17, CCL20, CCL26, CCL5, CXCL13, CXCL14, CXCL3, CXCL6, IL13, IL17C, IL1A, IL1B, IL1R1, IL1RN, IL5RA, LTB4R, MIF, SPP1
Column: 41598_2017_852_MOESM3_ESM.xls-63_Inflammatory_Cytokines_and_R-Symbol
Caption: air (Fig. 5). The data for the 131 genesets is provided in Supplementary Table **S10**  Supplementary Tables S10

Genes (22): BCL6, C3, CCL17, CCL22, CCL5, CXCL3, CXCL6, HDAC4, IL1A, IL1B, IL1R1, IL1RAP, IL1RN, IL23A, IL23R, LY96, MYD88, NFKB1, TLR2, TLR3, TLR4, TLR6
Column: 41598_2017_852_MOESM3_ESM.xls-64_Inflammatory_Response_and_Au-Symbol
Caption: air (Fig. 5). The data for the 131 genesets is provided in Supplementary Table **S10**  Supplementary Tables S10

Genes (114): AZU1, BCL6, BMP2, C3, CCL17, CCL20, CCL22, CCL26, CCL28, CCL5, CCRL2, CD14, CD4, CD74, CTF1, CX3CL1, CXCL13, CXCL14, CXCL3, CXCL6, CXCR6, CYBB, DOCK2, EDA, EPHX2, ERBB2, F11R, F3, F8, FN1, GHR, GLMN, GPI, GPR68, HDAC4, HDAC5, HDAC9, HRH1, IFNAR1, IFNGR1, IFNGR2, IL11RA, IL13, IL13RA2, IL15, IL16, IL17C, IL17RA, IL19, IL1A, IL1B, IL1R1, IL1R2, IL1RAP, IL1RN, IL20RA, IL23A, IL23R, IL2RG, IL33R, IL4R, IL5RA, IL6ST, IL7R, INHBB, IRF7, KITLG, LIF, LIFR, LTB4R, LY75, LY96, MDK, MGLL, MIF, MUC4, MYD88, NFATC4, NFKB1, NMI, NOX5, PARP4, PDGFA, PLA2G7, PRDX5, PRLR, PROCR, PTAFR, PTGS2, PTN, S100A12, S100A8, SAA4, SDCBP, SECTM1, SIVA1, SLCO1A2, SLURP1, SPP1, STAT3, TACR1, TLR2, TLR3, TLR4, TLR6, TNFRSF11B, TNFSF10, TNFSF4, TNFSF9, TRAP1, VEGFA, VEGFB, VEGFD, VPS45
Column: 41598_2017_852_MOESM3_ESM.xls-65_Inflammatory_Response_and_Au-Symbol
Caption: air (Fig. 5). The data for the 131 genesets is provided in Supplementary Table **S10**  Supplementary Tables S10

Genes (37): C5, CAMP, CASP1, CASP4, CD14, CHUK, CYBB, FN1, HMOX1, IFNGR1, IFNGR2, IKBKB, IL1A, IL1B, IL1R1, IL1R2, IL1RAP, IL1RN, IRAK1, LTF, LY96, LYZ, MAPK8, MIF, MYD88, NFKB1, NFKB2, NFKBIA, PTAFR, S100A12, SERPINE1, TLR2, TLR3, TLR4, TLR6, TNFRSF1A, TRAF6
Column: 41598_2017_852_MOESM3_ESM.xls-66_Innate_and_Adaptive_Immune_R-Symbol
Caption: air (Fig. 5). The data for the 131 genesets is provided in Supplementary Table **S10**  Supplementary Tables S10

Genes (40): ACACA, ACOX1, AKT1, AKT2, AKT3, ANG, BCL2L1, BRAF, CAP1, CBL, DUSP14, EIF2B1, EIF4EBP1, ERCC1, FASN, FBP1, FRS2, GAB1, GRB2, GSK3B, HK2, HRAS, IGF1R, INSR, IRS1, IRS2, IRS4, JUN, MAPK1, NCK1, PCK2, PDPK1, PIK3R1, PPP1CA, PRKCZ, PTPRF, SHC1, SLC2A1, SOS1, VEGFA
Column: 41598_2017_852_MOESM3_ESM.xls-67_Insulin_Signaling_Pathway-Symbol
Caption: air (Fig. 5). The data for the 131 genesets is provided in Supplementary Table **S10**  Supplementary Tables S10

Genes (30): ADAR, F3, IFI16, IFI27, IFI35, IFI44, IFI6, IFIT1, IFIT2, IFIT3, IFITM2, IFNAR1, IFNGR1, IFNGR2, IFRD2, IL11RA, IL15, IL20RA, IL2RG, IL4R, IL5RA, IL7R, IRF2BP2, IRF3, IRF5, IRF7, ISG15, MX1, OAS1, PSME1
Column: 41598_2017_852_MOESM3_ESM.xls-68_Interferon__IFN__and_Recepto-Symbol
Caption: air (Fig. 5). The data for the 131 genesets is provided in Supplementary Table **S10**  Supplementary Tables S10

Genes (48): ADAR, ARL5B, ATF5, B2M, BST2, CASP1, CAV1, CNP, DAD1, DIABLO, DNAJB2, EIF2AK2, GBP2, GCH1, HLA-B, HLA-E, HLA-F, IFI16, IFI27, IFI6, IFIT1, IFIT3, IFITM2, IFNAR1, IRF3, IRF5, IRF7, ISG15, ISG20, MAL, MET, MX1, MYD88, NMI, NRG1, OAS1, PRKCZ, PRKRA, PSME2, PTTG1, RCC1, SHB, STAT1, STAT2, TAP1, TNFSF10, TRAF3, VEGFA
Column: 41598_2017_852_MOESM3_ESM.xls-69_Interferon_alpha_beta_Respon-Symbol
Caption: air (Fig. 5). The data for the 131 genesets is provided in Supplementary Table **S10**  Supplementary Tables S10

Genes (35): BCL2L1, CCND1, CDKN1A, CRK, EGFR, F2R, FAS, GATA3, GHR, HMGA1, IFNAR1, IFNGR1, IL2RG, IL4R, IL6ST, INSR, ISG15, JAK1, JUN, MMP3, NFKB1, OAS1, PIAS2, PRLR, SH2B1, SMAD3, SMAD4, SOCS3, STAM, STAT1, STAT2, STAT3, STAT4, STUB1, USF1
Column: 41598_2017_852_MOESM3_ESM.xls-70_JAK_STAT_Signaling_Pathway-Symbol
Caption: air (Fig. 5). The data for the 131 genesets is provided in Supplementary Table **S10**  Supplementary Tables S10

Genes (39): ABCA1, AKR1D1, ANKRA2, APOB, APOD, APOE, APOL1, CDH13, CEL, CNBP, CYP39A1, CYP46A1, CYP51A1, DHCR24, FDFT1, FDPS, HDLBP, HMGCR, HMGCS1, IDI1, LDLRAP1, LRP6, MBTPS1, MVD, MVK, NSDHL, OSBPL1A, OSBPL5, PCSK9, PRKAA1, PRKAG2, SCARF1, SNX17, SORL1, SREBF2, STAB2, TRERF1, VLDLR, ZMYND15
Column: 41598_2017_852_MOESM3_ESM.xls-71_Lipoprotein_Signaling_and_Ch-Symbol
Caption: air (Fig. 5). The data for the 131 genesets is provided in Supplementary Table **S10**  Supplementary Tables S10

Genes (52): ADAM17, AKT1, BAX, BCL2, BCL2L1, BID, BIRC5, CASP8, CCL5, CCND1, CCND2, CDH1, CDH13, CDKN1A, CFLAR, CTNNB1, DAB2IP, DLC1, E2F1, EGF, EGFR, EP300, FADD, FAS, FHIT, FLT1, FZD7, GADD45B, GSTP1, HRAS, IRS1, ITGB1, KDR, LEF1, MCL1, MSH2, MSH3, NFKB1, NRAS, OPCML, PIN1, PTGS2, RHOA, SMAD4, SMAD7, SOCS3, TGFA, TGFBR2, TLR4, TNFSF10, VEGFA, XIAP
Column: 41598_2017_852_MOESM3_ESM.xls-72_Liver_Cancer-Symbol
Caption: air (Fig. 5). The data for the 131 genesets is provided in Supplementary Table **S10**  Supplementary Tables S10

Genes (42): AGR2, AKT1, APBA1, BCL2, BIRC5, BRAF, CADM1, CDH1, CDH13, CDKN1C, CDKN2B, CEACAM6, CLCA2, CLDN18, CXCL13, CYP1B1, DLC1, DSG3, DUSP6, EGFR, ERBB2, ERBB3, FHIT, HRAS, KRT14, LCK, MET, MGMT, MLH1, MMP9, NF1, NFKB1, OPCML, PRDM2, PTGS2, RASSF2, SFRP1, SPRR1A, STAT1, STAT2, TOP2A, VEGFA
Column: 41598_2017_852_MOESM3_ESM.xls-73_Lung_Cancer-Symbol
Caption: air (Fig. 5). The data for the 131 genesets is provided in Supplementary Table **S10**  Supplementary Tables S10

Genes (45): BRAF, CCNB2, CCND1, CCND2, CCND3, CCNE1, CDC42, CDK2, CDK4, CDK6, CDKN1A, CDKN1C, CDKN2B, CHUK, CREB1, CREBBP, E2F1, EGFR, EGR1, ETS1, ETS2, GRB2, HRAS, HSPA5, JUN, MAP2K4, MAP3K1, MAP3K2, MAP3K3, MAP3K4, MAPK1, MAPK10, MAPK12, MAPK3, MAPK6, MAPK8, MAPKAPK3, MEF2C, MKNK1, MST1, NFATC4, NRAS, PRDX6, SFN, SMAD4
Column: 41598_2017_852_MOESM3_ESM.xls-74_MAP_Kinase_Signaling_Pathway-Symbol
Caption: air (Fig. 5). The data for the 131 genesets is provided in Supplementary Table **S10**  Supplementary Tables S10

Genes (28): BDNF, BMP2, BMP4, CTNNB1, EGF, FGF2, FUT1, GDF15, GDF7, GTF3A, HAT1, IL1B, ITGB1, JAG1, KDR, KITLG, LIF, MITF, MMP2, NOTCH1, RHOA, RUNX2, SLC17A5, SMAD4, SOX9, VEGFA, VIM, WNT3A
Column: 41598_2017_852_MOESM3_ESM.xls-75_Mesenchymal_Stem_Cell-Symbol
Caption: air (Fig. 5). The data for the 131 genesets is provided in Supplementary Table **S10**  Supplementary Tables S10

Genes (59): AIFM2, AIP, BAK1, BCL2, BCL2L1, BID, BNIP3, COX18, CPT1B, CPT2, DNAJC19, DNM1L, FIS1, GRPEL1, HSP90AA1, HSPD1, IMMP1L, LRPPRC, MFN1, MFN2, MIPEP, MSTO1, MTX2, OPA1, PMAIP1, SFN, SH3GLB1, SLC25A1, SLC25A10, SLC25A12, SLC25A13, SLC25A15, SLC25A17, SLC25A20, SLC25A23, SLC25A24, SLC25A27, SLC25A30, SLC25A31, SLC25A37, SLC25A5, SOD1, SOD2, TIMM10, TIMM17A, TIMM17B, TIMM22, TIMM23, TIMM44, TIMM50, TIMM8A, TIMM8B, TIMM9, TOMM22, TOMM40, TOMM40L, TSPO, UCP2, UXT
Column: 41598_2017_852_MOESM3_ESM.xls-76_Mitochondria-Symbol
Caption: air (Fig. 5). The data for the 131 genesets is provided in Supplementary Table **S10**  Supplementary Tables S10

Genes (66): ATP12A, ATP5F1A, ATP5F1B, ATP5F1C, ATP5MC1, ATP5MC2, ATP5MC3, ATP5ME, ATP5MF, ATP5MG, ATP5PB, ATP5PD, ATP5PF, ATP5PO, ATP6V0A2, ATP6V1C2, ATP6V1E2, COX4I1, COX5A, COX5B, COX6A1, COX6B1, COX6B2, COX6C, COX7A2, COX7A2L, COX7B, COX8A, COXFA4, CYC1, LHPP, NDUFA1, NDUFA2, NDUFA5, NDUFA6, NDUFA8, NDUFAB1, NDUFB2, NDUFB3, NDUFB4, NDUFB5, NDUFB6, NDUFB7, NDUFB8, NDUFB9, NDUFC1, NDUFC2, NDUFS1, NDUFS2, NDUFS3, NDUFS4, NDUFS5, NDUFS8, NDUFV1, NDUFV2, NDUFV3, OXA1L, PPA1, PPA2, SDHA, SDHB, SDHD, UQCRC2, UQCRFS1, UQCRH, UQCRQ
Column: 41598_2017_852_MOESM3_ESM.xls-77_Mitochondrial_Energy_Metabol-Symbol
Caption: air (Fig. 5). The data for the 131 genesets is provided in Supplementary Table **S10**  Supplementary Tables S10

Genes (197): AASS, ABCC1, ABCC3, ABL1, ACAA1, ACACA, ACADM, ACAT1, ACAT2, ACLY, ACO1, ACOT7, ACOX1, ADH1C, ADK, AHR, AKT1, ALDH1A1, ALDH2, AMFR, APAF1, APEX1, APOE, AQP4, ASAH1, ASNS, ATF4, ATF6, ATP8B1, BAK1, BAX, BCL2, BCL2L1, BCL2L11, BID, BIRC3, BRCA1, BRCA2, C3, CASP1, CASP3, CASP8, CASP9, CAT, CD300LD, CD36, CD4, CD44, CDKN1A, CES2, CFLAR, CHEK1, COMMD4, COX6B1, COX8A, CPT1A, CPT1B, CPT2, CRYAB, CTSB, CYC1, CYP1A1, CYP1A2, CYP2B6, DDIT3, DERL1, DHCR24, DLAT, DLD, DNAJA1, DNAJA2, DNAJA3, DNAJB1, DNAJB6, DNAJC3, DNM1, DUOX1, DUOX2, ECHS1, EDEM1, EDEM3, EIF2AK3, ENO1, EP300, EPHX1, ERCC1, ERN2, ESD, FADD, FAS, FASN, FH, FMO2, FMO3, FMO5, FOXI1, GALNT5, GPX1, GPX2, GPX3, GPX4, GRB2, GSTA3, HADHA, HADHB, HERPUD1, HLA-DRB1, HPX, HSF2, HSP90AA1, HSP90AB1, HSP90B1, HSPA2, HSPA4, HSPA5, HSPA8, HSPA9, HSPB8, HSPD1, HSPE1, HTRA2, IDH1, IDH2, IDH3A, IDH3B, IL13, IL1A, IL1B, JAG1, JPH3, LIG4, LMNA, LSS, LY6D, LYZ, MACO1, MANBA, MAOB, MAPK8, MBTPS1, MCL1, MDH1, MDH1B, MDH2, MDM2, METAP2, MGMT, MKI67, MLH1, MLX, MRPS18B, MSH2, MTTP, NFKB1, NQO1, NUP210, PARP2, PCCA, PCNA, PFDN5, PPARA, PPIA, PRDX1, PRDX6, PRKDC, PTGS2, RAB25, S100A8, SCD, SDHA, SDHB, SDHD, SEC62, SEL1L, SLC10A1, SLCO1A2, SOD1, SUCLA2, SUCLG1, SUCLG2, SYCP2, TAGLN, TCP1, TFF3, TIPE1, TNFRSF10A, TNFRSF1A, TNFSF10, TXNIP, UBXN4, UCP2, UGT2A1, VCP, WIPI1, XBP1, XIAP, XRCC5
Column: 41598_2017_852_MOESM3_ESM.xls-78_Molecular_Toxicology-Symbol
Caption: air (Fig. 5). The data for the 131 genesets is provided in Supplementary Table **S10**  Supplementary Tables S10

Genes (59): AKT1, AKT1S1, AKT2, AKT3, CAB39L, CDC42, CHUK, DDIT4L, DEPTOR, EIF4B, EIF4E, EIF4EBP1, EIF4EBP2, FKBP1A, FKBP8, GSK3B, HIF1A, HRAS, HSPA4, IKBKB, ILK, INSR, IRS1, MAPK1, MAPK3, MLST8, MTOR, PDPK1, PIK3C3, PIK3CD, PPP2CA, PPP2R2B, PRKAA1, PRKAB1, PRKAB2, PRKAG1, PRKAG2, PRKCA, PRKCB, PRKCE, PTPA, RHEB, RHOA, RPS6, RPS6KA2, RPS6KA5, RPS6KB2, RRAGA, RRAGD, SGK1, STRADB, TSC1, TSC2, ULK1, ULK2, VEGFA, VEGFB, VEGFC, YWHAQ
Column: 41598_2017_852_MOESM3_ESM.xls-79_mTOR_Signaling-Symbol
Caption: air (Fig. 5). The data for the 131 genesets is provided in Supplementary Table **S10**  Supplementary Tables S10

Genes (39): ADM, AKT1S1, APP, BAX, BCL2, BCL2L1, CCL5, CD4, CD44, CD9, EGR1, ERBB3, EZR, FN1, GNAI2, GPX1, GRB2, HEXB, HIF1A, HLA-DRB1, IL13, IL1B, IL6ST, JAK1, JUN, MAL, MAPK1, MMP9, NFKB1, NR2F1, NTF3, PHGDH, PTPN11, SOD1, STAT3, TGFB2, TNFRSF1A, VEGFA, YWHAH
Column: 41598_2017_852_MOESM3_ESM.xls-80_Multiple_Sclerosis-Symbol
Caption: air (Fig. 5). The data for the 131 genesets is provided in Supplementary Table **S10**  Supplementary Tables S10

Genes (40): BAX, BID, BIRC3, BNIP3L, CAPN3, CAPN5, CAPN6, CAPN7, COMMD4, CYBB, DENND4A, EDA2R, FADD, FAS, FEM1B, FOXI1, GALNT5, GLUD1, GLUL, GRB2, IKBKG, JPH3, MACO1, MYD88, NFKB1, NGFR, OGA, PARP2, PPIA, PYGL, RAB25, RIPK3, SYCP2, TMEM123, TNFRSF10A, TNFRSF14, TNFRSF1A, TNFRSF25, TNFRSF4, TNFSF10
Column: 41598_2017_852_MOESM3_ESM.xls-81_Necrosis-Symbol
Caption: air (Fig. 5). The data for the 131 genesets is provided in Supplementary Table **S10**  Supplementary Tables S10

Genes (49): AASS, ALDH1A1, ATF3, BMP4, BTG2, CAT, CCN1, CCND1, CCS, CD24, CD44, CDKN1A, CLU, CP, CST3, CTSS, EGF, FMO2, FN1, G6PD, GAMT, GHR, GLUL, GPNMB, GPX8, GSTP1, HMOX1, HMOX2, HSP90AA1, IDH1, LCN2, LGALS3, MCM6, NQO1, OAT, ODC1, RGN, RTN4, SCD, SLC22A5, SOCS3, SOD2, SPP1, SPRR1A, TIMP1, TMSB10, UCHL1, UGT1A6, VIM
Column: 41598_2017_852_MOESM3_ESM.xls-82_Nephrotoxicity-Symbol
Caption: air (Fig. 5). The data for the 131 genesets is provided in Supplementary Table **S10**  Supplementary Tables S10

Genes (42): APBB1, APOE, ARTN, BDNF, BMP15, BMP2, BMP4, CDK5RAP1, DLG4, DLL1, DRD1, EFNB1, EGF, EP300, ERBB2, FGF13, FGF2, GDNF, GPI, HDAC4, HES1, HEY1, HEY2, HEYL, MDK, MEF2C, NOTCH2, NRCAM, NRG1, NRP1, NTN1, PAFAH1B1, PARD3, PARD6B, PTN, ROBO1, RTN4, S100A6, SEMA4D, STAT3, VEGFA, YWHAH
Column: 41598_2017_852_MOESM3_ESM.xls-83_Neurogenesis_and_Neural_Stem-Symbol
Caption: air (Fig. 5). The data for the 131 genesets is provided in Supplementary Table **S10**  Supplementary Tables S10

Genes (27): ATP1A1, CACNB1, CACNB3, CACNB4, CLCN2, CLCN4, CLCN5, CLCN6, CLCN7, CLIC1, KCNA1, KCNB1, KCNC1, KCNC4, KCNF1, KCNH1, KCNJ5, KCNJ6, KCNQ1, KCNQ3, SCN1B, SCN2B, SCN8A, SCN9A, SLC1A1, SLC2A1, SLC6A9
Column: 41598_2017_852_MOESM3_ESM.xls-84_Neuroscience_Ion_Channels_an-Symbol
Caption: air (Fig. 5). The data for the 131 genesets is provided in Supplementary Table **S10**  Supplementary Tables S10

Genes (48): ABL1, ARRB1, ATF4, BAG4, BDNF, CCND1, CDKN1A, CIDEB, CLCN5, CLCNKA, COL12A1, CRADD, DAPK1, DDIT3, DYNLL1, EGLN3, EIF2AK3, FAS, GALC, GCH1, GPR37, GSN, GSR, HSP90AA1, HSPA5, HTR3A, KIT, LDHA, MMP9, NFKB1, NOL3, NOS1AP, NOSIP, NOSTRIN, NUP50, PAPPA, PDIA4, RASD1, SEMA3B, SLC16A3, SOD2, TACR1, TNFRSF11B, TNFRSF25, TRAF4, TXNIP, XIAP, YWHAE
Column: 41598_2017_852_MOESM3_ESM.xls-85_Neurotoxicity-Symbol
Caption: air (Fig. 5). The data for the 131 genesets is provided in Supplementary Table **S10**  Supplementary Tables S10

Genes (15): ABAT, ANXA9, CHRM3, CHRNA5, CHRNG, DRD1, GABRE, GAD1, GCH1, GCHFR, HTR3A, NMUR2, SORCS2, TACR1, TSPO
Column: 41598_2017_852_MOESM3_ESM.xls-86_Neurotransmitter_Receptors_a-Symbol
Caption: air (Fig. 5). The data for the 131 genesets is provided in Supplementary Table **S10**  Supplementary Tables S10

Genes (32): ARTN, BAX, BCL2, BDNF, CNTF, FAS, FGF2, FGF9, FRS2, GDNF, GFRA3, GMFB, IL1B, IL1R1, IL6ST, LIF, LIFR, MEF2C, NF1, NGFR, NRG1, NRG4, NTF3, PTGER2, STAT1, STAT2, STAT3, STAT4, TACR1, TFG, TGFA, TRO
Column: 41598_2017_852_MOESM3_ESM.xls-87_Neurotrophin_and_Receptors-Symbol
Caption: air (Fig. 5). The data for the 131 genesets is provided in Supplementary Table **S10**  Supplementary Tables S10

Genes (41): AKT1, BCL10, BCL3, CASP1, CASP8, CFB, CFLAR, CHUK, EDARADD, EGR1, F2R, FADD, GJA1, HMOX1, IKBKB, IKBKG, IL1A, IL1B, IL1R1, IRAK1, JUN, MALT1, MAP3K1, MYD88, NFKB1, NFKB2, NFKBIA, RHOA, SLC20A1, SLC44A2, STAT1, TBK1, TLR2, TLR3, TLR4, TLR6, TMED4, TNFAIP3, TNFRSF10A, TNFRSF1A, TNFSF10
Column: 41598_2017_852_MOESM3_ESM.xls-88_NFkB_Signaling_Pathway-Symbol
Caption: air (Fig. 5). The data for the 131 genesets is provided in Supplementary Table **S10**  Supplementary Tables S10

Genes (34): ADM, AKT1, BCL2L1, BIRC3, C3, CCL22, CCL5, CCND1, CDKN1A, CFB, EGFR, F3, F8, FAS, GADD45B, IL15, IL1A, IL1B, IL1R2, IL1RN, MITF, MMP9, MYD88, NFKB1, NFKB2, NFKBIA, NQO1, PTGS2, SELP, SOD2, STAT1, STAT3, TNFSF10, XIAP
Column: 41598_2017_852_MOESM3_ESM.xls-89_NFkB_Signaling_Targets-Symbol
Caption: air (Fig. 5). The data for the 131 genesets is provided in Supplementary Table **S10**  Supplementary Tables S10

Genes (46): AKT1, APOE, ATOX1, CAT, CCS, CDKN1A, CYGB, DDAH2, DLG4, DUOX1, DUOX2, DUSP1, EGFR, FOXM1, GCH1, GCHFR, GLA, GLRX2, GPR156, GPX1, GPX2, GPX3, GPX4, GSS, HSP90AB1, JUN, LPO, MSRA, MYB, NME5, NOX5, NQO1, OXR1, PNKP, PPP3CA, PRDX5, PRDX6, PRKAR1B, PRKCA, RNF7, SCARA3, SELENOP, SIRT2, SOD1, SOD2, VEGFA
Column: 41598_2017_852_MOESM3_ESM.xls-90_Nitric_Oxide_Signaling_Pathw-Symbol
Caption: air (Fig. 5). The data for the 131 genesets is provided in Supplementary Table **S10**  Supplementary Tables S10

Genes (36): CBL, CCND1, CCNE1, CDKN1A, CFLAR, CTNNB1, DLL1, EP300, ERBB2, FOSL1, FZD1, FZD2, FZD4, FZD6, FZD7, GSK3B, HES1, HEY1, HEYL, HR, JAG1, JAG2, KAT2B, NCOR2, NFKB1, NFKB2, NOTCH1, NOTCH2, NOTCH3, PSEN1, RUNX1, SMO, SNW1, TEAD1, TLE5, VEGFD
Column: 41598_2017_852_MOESM3_ESM.xls-91_Notch_Signaling_Pathway-Symbol
Caption: air (Fig. 5). The data for the 131 genesets is provided in Supplementary Table **S10**  Supplementary Tables S10

Genes (44): AHR, ARNT, BRD8, COPS2, CREBBP, DDX5, ESRRA, ESRRB, ESRRG, HDAC2, HDAC3, HDAC4, HDAC5, HMGA1, MED12, MED4, NCOA1, NCOA2, NCOA4, NCOR1, NCOR2, NFKB2, NOTCH2, NR1D1, NR1D2, NR1H2, NR1H3, NR2C2, NR2E3, NR2F1, NR2F2, NR3C2, NR4A1, NR6A1, NRIP1, PPARA, PPARGC1A, PPARGC1B, PSMC3, PSMC5, RARA, RXRA, THRB, TRIP4
Column: 41598_2017_852_MOESM3_ESM.xls-92_Nuclear_Receptors_and_Coregu-Symbol
Caption: air (Fig. 5). The data for the 131 genesets is provided in Supplementary Table **S10**  Supplementary Tables S10

Genes (20): ADRB1, ATRN, BDNF, C3, CPE, DRD1, GHR, HRH1, IL1A, IL1B, IL1R1, INSR, NMB, NMU, PPARA, PPARGC1A, SIGMAR1, SORT1, THRB, ZFP91
Column: 41598_2017_852_MOESM3_ESM.xls-93_Obesity-Symbol
Caption: air (Fig. 5). The data for the 131 genesets is provided in Supplementary Table **S10**  Supplementary Tables S10

Genes (51): ABL1, AKT1, BAX, BCL2, BCL2L1, BCR, BRCA1, BRCA2, CASP8, CCND1, CDH1, CDK4, CDKN1A, CDKN2B, CTNNB1, E2F1, EGF, ERBB2, ETS1, FHIT, HRAS, IGF2R, JUN, KIT, KITLG, MCL1, MDM2, MET, MGMT, MLH1, MYB, MYCN, NF1, NF2, NFKB1, NFKBIA, NRAS, PRKCA, RARA, RET, ROS1, RUNX1, S100A4, SERPINB5, SH3PXD2A, SMAD4, STAT3, TP73, TSC1, VHL, WWOX
Column: 41598_2017_852_MOESM3_ESM.xls-94_Oncogenes_and_Tumor_Suppress-Symbol
Caption: air (Fig. 5). The data for the 131 genesets is provided in Supplementary Table **S10**  Supplementary Tables S10

Genes (37): ALPL, BMP2, BMP4, CD36, CDH11, COL12A1, COL1A2, COL3A1, COL5A1, COMP, CTSK, EGF, EGFR, FGF2, FGFR2, FLT1, FN1, IGF1R, ITGA3, ITGB1, MMP10, MMP2, MMP9, NFKB1, PDGFA, RUNX2, SERPINH1, SMAD3, SMAD4, SOX9, STATH, TFIP11, TGFB2, TGFBR2, TUFT1, VEGFA, VEGFB
Column: 41598_2017_852_MOESM3_ESM.xls-95_Osteogenesis-Symbol
Caption: air (Fig. 5). The data for the 131 genesets is provided in Supplementary Table **S10**  Supplementary Tables S10

Genes (51): ANGPTL7, AOX1, APOE, ATOX1, BNIP3, CAT, CCL5, CCS, CSDE1, CYGB, DHCR24, DUOX1, DUOX2, DUSP1, EPHX2, FOXM1, GLRX2, GPR156, GPX1, GPX2, GPX3, GPX4, GSR, GSS, GTF2I, IPCEF1, LPO, MGST3, MPV17, MSRA, NME5, NOS2, NOX5, OXR1, PNKP, PRDX1, PRDX3, PRDX4, PRDX5, PRDX6, PTGS1, PTGS2, PXDN, RNF7, SCARA3, SELENOP, SIRT2, SOD1, SOD2, STK25, TXNRD1
Column: 41598_2017_852_MOESM3_ESM.xls-96_Oxidative_Stress_and_Antioxi-Symbol
Caption: air (Fig. 5). The data for the 131 genesets is provided in Supplementary Table **S10**  Supplementary Tables S10

Genes (41): APAF1, BAX, BCL2, BID, BIRC5, BRCA1, BRCA2, BTG2, CASP9, CCNB2, CCNH, CDC25A, CDK4, CDKN1A, CHEK1, CRADD, DNMT1, E2F1, EGR1, EI24, FADD, FOXO3, HK2, IGF1R, JUN, MCL1, MDM2, MDM4, MLH1, MSH2, NF1, NFKB1, PCNA, PRKCA, PTTG1, SESN1, STAT1, TNFRSF10D, TP73, TSC1, XRCC5
Column: 41598_2017_852_MOESM3_ESM.xls-97_p53_Signaling_Pathway-Symbol
Caption: air (Fig. 5). The data for the 131 genesets is provided in Supplementary Table **S10**  Supplementary Tables S10

Genes (42): ALDH1A1, APP, ATXN2, BASP1, BDNF, CASP1, CASP3, CASP8, CASP9, CDC27, CDC42, CUL2, DDC, FBXO9, FGF13, FN1, GBE1, GPR37, HSPA4, KCNJ6, NCOA1, NFASC, NRXN3, NSF, OPA1, PAN2, PARK7, PRKN, RGS4, SEPTIN5, SLIT1, SPEN, STUB1, TCF7L2, TPBG, UBB, UBE2L3, UCHL1, USP34, VAMP1, VDAC3, YWHAZ
Column: 41598_2017_852_MOESM3_ESM.xls-98_Parkinsons_Disease-Symbol
Caption: air (Fig. 5). The data for the 131 genesets is provided in Supplementary Table **S10**  Supplementary Tables S10

Genes (52): ADAR, AKT1, AKT2, AKT3, CASP9, CCND1, CD14, CDC42, CHUK, CSNK2A1, CTNNB1, EIF2AK2, EIF4B, EIF4E, EIF4EBP1, FKBP1A, FOXO1, FOXO3, GJA1, GRB10, GRB2, GSK3B, HRAS, IGF1R, ILK, IRAK1, IRS1, ITGB1, JUN, MAPK1, MAPK3, MAPK8, MYD88, NFKB1, NFKBIA, PABPC1, PDK2, PDPK1, PIK3R1, PRKCA, PRKCZ, PTPN11, RBL2, RHEB, RHOA, SHC1, SOS1, SRF, TLR4, TSC1, TSC2, YWHAH
Column: 41598_2017_852_MOESM3_ESM.xls-99_PI3K-AKT_Signaling-Symbol
Caption: air (Fig. 5). The data for the 131 genesets is provided in Supplementary Table **S10**  Supplementary Tables S10

Paper: PMC5429854 (part 2 of 3)
